Paper: PMC2903613
Source: Rummagene, which extracts columns of genes from supplementary tables. Genes are given as human symbols even where the study used another organism, and not in the table's order.

Column: v1.xml-Table_I-Gene
Genes (12): FAS, BDNF, CXCL10, RETNLB, IGF1, CCL5, IL10, SCD, MRC1, MBP, CCL3, CCL2
